Gene lists read by software from the paper's tables and supplementary files (Rummagene). Names were converted to human gene symbols, whatever the organism studied; row order is not kept.

Genes (51): ACACA, ACHE, ADRB2, AHR, AHSA1, AKR1B1, ALOX5, AR, BAX, BCL2, BCL2L1, BIRC5, CASP3, CASP8, CASP9, CAV1, CCL2, CCNB1, CCND1, CD40LG, CDKN1A, CLDN4, COL1A1, COL3A1, CRP, CTSD, CXCL10, CXCL11, CXCL2, CYP1A1, CYP1A2, CYP1B1, CYP3A4, DCAF5, DPP4, DUOX2, EGFR, EIF6, ELK1, F7, GABRA1, GJA1, GSTM1, HSPA5, MAOB, MMP2, SELE, SULT1E1, TOP1, TOP2A, TP53
Column: aging-16-206116-s001.pdf-1-PSMD3

Genes (51): ACP3, CHUK, CXCL8, EGF, HAS2, HIF1A, HK2, HMOX1, ICAM1, IFNG, IGF2, IGFBP3, IL10, IL1A, IL1B, IL2, IL6, INSR, IRF1, KCNH2, MAPK1, MMP1, MMP9, MPO, MYC, NCF1, NCOA2, NFE2L2, NFKBIA, NKX3-1, NOS3, NQO1, NR1I2, NR1I3, ODC1, PARP1, PCOLCE, PIK3CG, POR, PPARA, PPARD, PPARG, PRKCA, PRKCB, PTEN, PTGER3, PTGS1, PTGS2, RUNX1T1, SERPINE1, SPP1
Column: aging-16-206116-s001.pdf-1-HSPB1

Genes (51): ADRA1A, ATP5F1B, CCNA2, CDK2, CHEK1, CHEK2, CHRM1, DIO1, E2F1, E2F2, ERBB2, ERBB3, ESR1, ESR2, F3, GRIA2, GSK3B, HSD3B1, HSD3B2, IL4, MAPK14, MMP3, MT-ND6, NCOA1, NFATC3, NOS2, NR3C2, OLR1, PGR, PKIA, PLAT, PLAU, PON1, PPP3CA, PRSS1, PYGM, RASA1, RASSF1, RB1, RELA, RUNX2, RXRA, SCN5A, SLC2A4, SLC6A3, SLC6A4, SOD1, STAT1, THBD, VCAM1, VEGFA
Column: aging-16-206116-s001.pdf-1-RAF1

Genes (50): ABAT, ABCC1, ADIPOQ, ADRA1D, ADRB1, AKR1C1, APOB, BAD, CA2, CAT, CDK4, CES1, CHRM2, CHRM3, CHRM4, CHRM5, CYP19A1, DRD1, FASN, FN1, FOSL2, GABRA3, GABRA5, GOT1, GSR, HMGCR, HTR2A, HTR3A, IKBKB, KCNMA1, KDR, LDLR, LTA4H, MAPK10, MAPK3, MAPK8, MTTP, OPRD1, OPRM1, PDE3A, PLB1, RXRB, SLC6A2, SOAT1, SOAT2, SREBF1, STAT3, TFRC, TRPC6, UGT1A1
Column: aging-16-206116-s001.pdf-1-GABRA2

Genes (46): ABCG2, ADCY2, ADH1C, ADRA2A, ADRA2B, ADRA2C, ALB, APP, CACNA1S, CASP7, CDC37, CDKN2A, CHRNA2, CTNNB1, CTRB1, CXCL8, CYP2B6, DGAT2, DRD2, DRD4, DRD5, F10, F2, HERC5, HSPA5, HTR2C, JUN, KLF7, LACTB, MAOA, MCL1, MDM2, MET, MGAM, MMP10, NUF2, PCNA, PDE10A, PDE4A, PPP3CB, PTGES, TGFB1, TOP2A, TYR, XDH, XIAP
Column: aging-16-206116-s001.pdf-1-CHRNA7

Paper: PMC11466484
